Paper: PMC3556277
Gene lists read by software from the paper's tables and supplementary files (Rummagene). Names were converted to human gene symbols, whatever the organism studied; row order is not kept.

Column: v1.xml-Table_3-Host_Gene
Genes (14): SHFL IL10 STAG3 IFNG CD70 TSC22D4 IL6 H4C14 TBX21 PCDHB1 PTCD1 TNF IL4 ACKR5
